Paper: PMC5758289
Source: Rummagene, which extracts columns of genes from supplementary tables. Genes are given as human symbols even where the study used another organism, and not in the table's order.

Column: medi-96-e9473-s001.docx-0-Table_S1_SNPs_included_in_the_study_2
Caption: Supplemental Digital Content
Genes (8): TCF21, LIPA, APOC1, ADAMTS7, HDAC9, ABO, ZPR1, PDGFD
